Gene lists read by software from the paper's tables and supplementary files (Rummagene). Names were converted to human gene symbols, whatever the organism studied; row order is not kept.

Genes (20): NCAM1, CD69, KLRK1, CD27, CD19, CD14, THBD, CXCR3, CCR7, CCR9, CD4, IL3RA, CCR6, IL7R, SELPLG, MME, SPN, PTPRC, CD8A, CD38
Column: uxac088_suppl_supplementary_tables.docx-0-Marker
Caption: We used the antibodies described in Supplementary **Table S1**  Click here for additional data file

Paper: PMC9750826
